Paper: PMC7019016
Source: Rummagene, which extracts columns of genes from supplementary tables. Genes are given as human symbols even where the study used another organism, and not in the table's order.

Column: Table_4.XLSX-446_splicing_factors-0610009D07RIK
Caption: splicing” or “spliceosome”-associated Gene Ontology (GO) terms from MGI (Smith et al., 2018) (http://www.informatics.jax.org/marker) (**Table S4**)  Splicing factors  Click here for additional data file
Genes (409): CPSF7, PPWD1, CELF5, NCBP2, RNPS1, AHNAK, ZMAT2, SNW1, SF3B1, SRSF7, HNRNPR, HNRNPU, ZC3H10, SART1, MBNL2, MSI2, CWC22, LSM7, QKI, SRSF9, MAGOHB, CELF6, METTL16, SETX, RBMS3, RP9, WBP11, ACIN1, GEMIN2, BRDT, SNRPD2, DAZAP1, HTATSF1, ZPR1, KHSRP, CELF1, OBI1, SMN1, PRPF8, RBM14, NOL3, DDX1, LUC7L, LMNTD2, BUD31, SNRNP27, HNRNPF, USP39, CELF4, SCAF1, SCAF8, RBFOX1, PTBP2, WBP4, YBX1, THOC2, USP49, GPKOW, HNRNPC, GPATCH1, RBM33, SF3B2, SNRNP40, TIAL1, KHDRBS3, HNRNPUL2, UPF1, PRMT5, RBM39, HNRNPUL1, RBM25, DHX8, HSPA8, DYRK1A, TXNL4B, LUC7L3, RBM27, RBM28, PRPF19, ZFP64, PNISR, HNRNPDL, HNRNPA2B1, SNRPG, CWC27, CDC40, RBM43, ISY1, KHDRBS1, SMNDC1, RBMX, LGALS3, PPIL1, CRNKL1, RBFOX2, TSEN34, HABP4, RBM42, SRRM4, CDC5L, MEX3B, TRPT1, EFTUD2, MBNL3, RBM15, PRMT7, PHF5A, RTCB, SMU1, POLR2A, BCLAF1, PRPF6, RBMY1A1, RBM11, SNRPE, RPS26, SCAF11, CIRBP, SREK1, STRAP, PUF60, SRSF1, SNRPB2, ARL6IP4, HNRNPA3, RBM22, SF3B6, RBM41, LUC7L2, ERN1, RBM4, SF3A3, DDX47, NOVA2, PRPF40A, RBM19, RBMX2, CLK4, PSIP1, LSM6, HNRNPA1, THOC1, PCBP4, RBM12B, DDX17, THOC6, FUS, ZCCHC8, DHX9, PCBP3, TRA2A, SNRPD3, RALY, GEMIN6, CSTF2T, RAVER2, IK, RALYL, NOVA1, NELFE, SCAF4, USB1, PRPF31, GCFC2, CLK2, TMBIM6, CASC3, SRSF5, CIRSR, SNRPA1, KHDRBS2, SRPK3, SRSF11, ZMAT5, SF1, WTAP, PCBP2, CDK13, CELF3, RBM5, SNRPB, ZRSR2, CACTIN, PDCD7, FUBP1, PPIL3, RBMXL2, DDX41, RBM10, HNRNPH1, ELAVL1, ESS2, SNRNP48, UHMK1, BICC1, PPP4R2, U2AF1L4, LSM10, CD2BP2, ESRP2, RBM45, YJU2, HNRNPH3, DHX15, MYEF2, CPSF6, NAA38, BCAS2, DHX35, CLP1, PRPF39, DDX5, RRP1B, RBM26, HNRNPM, ELAVL2, GEMIN5, ZBTB7A, HNRNPL, SART3, THOC5, MYOD1, CLK1, SNRPD1, SCNM1, REST, RTRAF, RBM44, ZRANB2, RPS13, SNRNP200, LSM8, SON, SUGP2, CELF2, NPM1, PIK3R1, PTBP3, HNRNPAB, NUP98, RBM20, RAVER1, CLNS1A, GEMIN8, PRP4K, ARB2A, SNRPF, LSM1, THRAP3, RBM24, MSI1, PPIE, CDK12, SUGP1, SNRNP70, CLK3, RBM34, DHX40, LSM4, SFPQ, SLC39A5, CWC25, RBPMS2, ZC3H13, UBL5, SF3A2, LSM3, GEMIN4, TSLIG1, DDX46, RBM15B, SRSF3, C1QBP, FMR1, PRPF38B, MAGOH, SRSF10, PNN, U2AF1, TARDBP, SF3B4, SNRNP25, PLRG1, SREK1IP1, SLU7, EIF4A3, DCPS, AHNAK2, DDX39A, NSRP1, SYNCRIP, EWSR1, MBNL1, TXNL4A, DBR1, SNRPN, CCAR2, PRDX6, GEMIN7, RBM17, SNU13, THOC3, RBM7, PTBP1, RBM8A, USP4, NCBP1, RBMS1, DDX20, GRSF1, PPP1R8, DHX38, CLASRP, SRSF6, AQR, NONO, TTF2, PPIH, HNRNPK, RBM6, IVNS1ABP, RBMS2, IWS1, AKT2, SRSF12, TSEN2, HNRNPD, PRPF18, RBM18, TSEN54, CWC15, CPNE1, RSRC1, ZCRB1, SF3B5, MEX3D, SRRM1, PABPC1, HNRNPA0, CSTF2, TRA2B, DDX39B, MTREX, ELAVL3, RNPC3, METTL3, WAC, MEX3C, U2AF2, PRPF3, SF3B3, AAR2, SFSWAP, PCBP1, RBMXL1, LSM2, HMX2, SNRPC, ADAR, SNRPA, FASTK, VIRMA, DHX16, RBM4B, KHDC4, THOC7, SRSF2, HNRNPLL, RBM3, LSM5, FUBP3, WT1, TFIP11, RBFOX3, PRPF38A, RBM38, ALYREF, HNRNPH2, ESRP1, TSEN15, SNRNP35, SYF2, ECD, SF3A1, RBPMS, XAB2, PRX, PRPF4, METTL14, SRPK2, WDR83, PQBP1, TIA1, RHEB, YTHDC1, EXOSC10, AFF2, SRRM2, JMJD6, SRSF4, ELAVL4, DDX23, SRPK1, RBM47, API5, BUD13, CTNNBL1, FRG1, PRPF40B
